Paper: PMC11797017
Gene lists read by software from the paper's tables and supplementary files (Rummagene). Names were converted to human gene symbols, whatever the organism studied; row order is not kept.

Column: jkae293.nxml-Table_1-Gene_id
Genes (25): SYT4 RIGI WDR77 MED18 FBP1 G2E3 TERF2 ATG7 RIMS3 RNF180 TRMT44 MISP SEMA4D CA12 OSMR DEPDC1 COL24A1 PEPD MRM2 SAMD7 RWDD3 RPP40 TRAFD1 ZNF280D GPX8
